Source: Rummagene, which extracts columns of genes from supplementary tables. Genes are given as human symbols even where the study used another organism, and not in the table's order.

Genes (10): ADIPOQ, CDKAL1, CMIP, FADS1, GLIS3, IGF2BP2, MTNR1B, PEPD, SLC30A8, TCF7L2
Column: 13098_2022_788_MOESM1_ESM.docx-0-Closest_gene; 13098_2022_788_MOESM1_ESM.docx-1-Closest_gene; 13098_2022_788_MOESM1_ESM.docx-2-Closest_gene
Caption: We genotyped **1**  Additional file 1. Additional tables and figures

Paper: PMC8785509
